Paper: PMC3599413
Gene lists read by software from the paper's tables and supplementary files (Rummagene). Names were converted to human gene symbols, whatever the organism studied; row order is not kept.

Column: 1475-2840-12-40.pdf-4-Gene_symbol; 1475-2840-12-40.nxml--Gene_symbol
Caption: HELLS, BCL2, TNFRSF1B, CASP1 in the CAD+DM group relative to the CAD group (Table **3**)  Differential apoptosis-related genes from hMSCs obtained from CAD+DM and CADNGFTNFRSF10BTNFRSF21EPR1BIRC5TNFRSF1BBCL2CASP1HELLS
Genes (8): BCL2 BIRC5 CASP1 HELLS NGF TNFRSF10B TNFRSF1B TNFRSF21
